Source: Rummagene, which extracts columns of genes from supplementary tables. Genes are given as human symbols even where the study used another organism, and not in the table's order.

Genes (69): MBL2 CCL4 TNFSF10 TPO CX3CL1 MMP12 CCL21 KITLG IL4 CSF3 LIF IL18 IL15 IL7 PPBP CCL26 MMP7 CXCL6 CCL20 MMP10 CPB2 IL9 CCL22 CCL13 IFNL1 XCL1 CCL19 C3 CCL27 VEGFA CXCL1 MIF CXCL10 EGF CCL2 CSF2 CSF1 CCL1 IL10 IL17A CCL7 CXCL12 IL3 MMP9 CXCL13 CCL11 IL1RN MMP2 CXCL9 TSLP CCL5 MMP3 CXCL5 CXCL11 IL13 CCL24 CCL3 FGF2 CFH C5 IL11 CCL17 SERPINB2 IL6 CCL8 MMP13 IFNL2 IL2 IL5
Column: main.nxml--Variable
Caption: identified vascular endothelial growth factor (VEGF; P = .001, Appendix A3, Fig. 1), and (**Appendix A4**)  Level of association in 101 cytokines, chemokines and complement factors with an unfavorable outcome in 15 Listeria meningitis patients compared to 11 Listeria meningitis patients with favorable outcomeEGFCCL11FGF2Flt3-LigCX3CL1GCSFGMCSFCXCL1IFN-α2IL-1aIL-1bIL-1raIL-2IL-3IL-4IL-5IL-6IL-7IL-8IL-9IL-10IL-12p40IL-12p70IL-13IL-15IL-17CCL2CCL7CCL22CCL3CCL4PDGFABBBCCL5sCD40LsIL-2RαTGFαTNFαTNFβVEGFIL-18vWFAgFibrinog\enTAFICCL8CCL13ENA-78CXCL12CXCL13CCL1IL-16MIP-1dCCL17CCL21CCL24CCL26CCL27IL-23LIFTPOTRAILSCFTSLPIL-20IL-21IL-28AIL-33MCSFCXCL7CXCL6CCL14aCCL19CCL20XCL1IL-11IL-29MMP-3MMP-12MMP-13CFHMMP-1MMP-2MMP-7MMP-9MMP-10ICAMtPAI-1MIFC3aiC3bC5aC5b9IFN-γCXCL9CXCL10PDGFAACXCL11C3VCAMPAI-2MBLC1q

Genes (7): C3 PPBP CX3CL1 IL18 VEGFA CCL20 CCL11
Column: main.nxml--Cytokine_chemokine_or_complement_factor

Paper: PMC4418767
